Source: Rummagene, which extracts columns of genes from supplementary tables. Genes are given as human symbols even where the study used another organism, and not in the table's order.

Genes (21): PGR, NFKBIA, PTEN, FAT1, RUNX1, IGF1R, HNF1A, CYSLTR2, MYD88, SLC7A8, PTK2, PAK3, FLT1, SPOP, ATM, IDH2, GATA6, FAAP100, KMT2A, CYP2A13, SBDS
Column: 262_2024_3784_MOESM8_ESM.xlsx-G1_NPC_HNSCC-Hugo_Symbol

Genes (26): PIK3C3, WRN, IGF1R, ATM, SPOP, PGR, CDKN2A, MLH1, SBDS, PTEN, CYSLTR2, GATA6, FAAP100, FAT1, NFKBIA, RUNX1, AR, SLC7A8, CYP2A13, IDH2, KMT2A, MYD88, HNF1A, FLT1, PTK2, PAK3
Column: 262_2024_3784_MOESM8_ESM.xlsx-G2_G_HNSCC_Others-Hugo_Symbol; 262_2024_3784_MOESM8_ESM.xlsx-G3_NPC_Others-Hugo_Symbol; 262_2024_3784_MOESM8_ESM.xlsx-G4_Disease_class-Hugo_Symbol

Genes (477): SRSF8, PEDS1, RNF213, TET1, BMPR1A, TACC3, MAP3K4, MYPN, WRN, TGFBR2, KMT2B, CIITA, BRIP1, POU5F1B, FANCA, BIRC5, CDX2, SPAG17, HGF, BCLAF1, AXL, NCOR1, MLH3, MROH8, KDR, ATXN1, CCND3, FAM47A, TNFRSF11A, CIMAP2, TTF1, CDA, FOXA2, APOBR, DOT1L, DNAH14, CSF1R, TP53BP1, RECQL4, CHD2, PGR, HTT, POLE, RAD9A, DNMT1, REV3L, IGF1R, ZNF735, TUBB6, CYP2B6, PALB2, SOX1, DEPTOR, NRG1, KRTAP10-2, TMPRSS2, POU4F2, GREB1, RUNX1, RMI1, ATN1, TSC1, ALDH2, KMT2A, ATP10A, BCL10, BRCA2, IFNA13, RAD51D, ABCG2, FRK, DCLRE1B, MTR, CDH1, OR52N2, ERBB2, PRAMEF1, SRGAP2C, FGFR4, APOBEC3B, SLX4, SPTA1, SMO, NCOA7, NCOR2, SETD2, ATXN2, MLH1, PARP4, PMS2, ATRX, LHCGR, BCORL1, PRKN, CLIP1, PARP1, TCF7L2, SCYL3, BRCA1, PKHD1, IFNGR2, KMT2D, PRDM12, CTLA4, MAML2, BCL11B, LAIR1, GSTM1, FLT4, MC1R, AR, RPL14, ESR1, POLH, PDGFRA, TMEM92, KCNQ2, ZNF493, CHEK1, CYP2C19, RASGRP4, RHBDF2, ERBB3, EP300, PPP4R3B, MUTYH, PBRM1, SIRPB1, TACC2, NSD1, RREB1, NACAD, SPATA31E1, LATS2, IL7R, EGLN1, GNAS, ERCC4, SETBP1, CDH11, FANCD2, ZNF880, IFNGR1, FGFR3, ABCB1, CA6, RAD51B, AXIN2, TOPBP1, PRDM16, PTPN13, GSTM5, RECQL5, LOC102724197, EPAS1, DLL3, REV1, TYK2, RGPD4, TIMELESS, ABRAXAS1, ERBIN, FANCE, FAM135B, PTPRT, PRSS3, ALK, ERCC6, HLA-C, NBN, CBLB, FAM186A, GATA2, CYP2A13, MYB, XRCC1, POLE4, TDG, FAT4, SERPINA1, MTOR, TOP2A, LRP1B, TCAF2, IFNA7, GSTP1, KIT, PLCB4, ERCC2, SLC18A1, DPYD, NT5C2, EXT2, TIGD6, AIP, HFM1, PARP3, PRSS1, TNFRSF14, PRKDC, SHPRH, OR2T12, EPHA3, ZNF384, SPESP1, MYO7A, ANKRD36C, KRTAP10-9, EPCAM, ABCB11, NQO1, APLF, NF1, COQ3, AQP8, FANCG, PPP4R1, TMEM270, MTAP, KITLG, CREB3L2, ADH1B, KLLN, CAMK2B, UGT1A1, BTG2, USH2A, CREB3L1, CHD8, FOXA1, FAN1, GEN1, MCC, PLK1, AURKB, MGMT, ITLN1, MAGI1, MBD4, MMS19, EME2, PRDM10, THADA, MSH6, KDM5A, HLA-B, CYP2C9, KCNN3, CDK6, CIC, RIT1, FANCI, RGPD2, IRF2BPL, CCDC6, SOX9, PDCD1, FANCM, FAT1, EME1, ARID1B, MTHFR, CEBPB, PIK3R3, TBC1D3F, NEIL3, JAK2, HNF1A, FPR1, IGDCC4, ROS1, DNTT, POM121L12, TSC2, APC, LIFR, TEKTIP1, CLTCL1, PAX5, PRF1, PALLD, PDE11A, SLC6A5, HLA-DRB5, PREX2, CYP2A7, FOXO1, MYCL, TCL1A, OR2T33, TSHR, RRM1, EP400, HUS1B, NAT2, ZDHHC13, FANCL, EGFR, MPL, ZAN, FGFR2, SDHA, MUC19, KCNJ5, FANCC, UVSSA, TEK, BRAF, PDCD1LG2, CEP57, PIK3AP1, KMT2C, NOTCH2, FAAP20, FLT3, EZH2, BRSK2, ASXL1, TUBB2B, CEBPD, PTCH1, AEN, POLD1, MSRB2, NRG3, SMARCA2, P2RY2, SLC22A2, ARID1A, BLM, IFNA10, SEC23IP, RET, NTRK3, PIK3R2, ABCC2, ALPK2, MGA, ZFHX3, CUL3, IFNA4, ERCC5, OR5AC2, ZNF479, IKBKE, CCN6, RNF43, POLQ, PRAG1, VENTX, AHSG, IFNA17, CYP2D6, DTL, ZNF703, HELQ, MUC16, EXO1, CDKN1C, TCF3, DENND1A, DHRS4L2, SCARF2, ZNF217, PRDM1, FH, TET2, PTPRB, PRDM7, BUB1B, DACH1, PIK3R1, CDKN1B, SEC14L3, RIF1, TRIM36, SPRTN, TNFAIP3, MRPL9, MRPS34, OR2T8, MEN1, SH2B3, NUTM1, SMAD4, MSH2, AP1B1, GRM8, OGG1, PDGFRB, AURKA, EPHA2, POLR1G, MUC3A, ATM, GLI3, TP53, RAD23B, TDP2, PRDM9, BCL2, SERPINB3, ARID2, RFWD3, FRG1, MSH3, ERBB4, MAP3K1, MUS81, USP1, CHAF1A, ATP6V0A4, DOCK8, TBP, RIMBP3B, THAP4, NOTCH3, CHD4, IFNA8, KLF1, POLI, KLF18, TRIM37, DCLRE1A, DIS3, ATR, XPC, MLLT3, RGPD3, DHFR2, CBL, AP3S1, IFNE, USP6, MET, FAM228B, AFF3, MECOM, INPP4B, CDKN1A, JMJD1C, APOBEC3F, PRAMEF13, TELO2, SGK1, ZNF273, PER1, P2RX7, SLC34A2, RICTOR, MYO3B, MYH13, CFAP54, FAAP100, BARD1, BCR, GATA6, TMEM176B, PER3, PRSS41, SERPINB11, FHOD3, MCM7, CEBPA, WDR18, PKD1L3, IL23R, CYP2A6, POT1, VSIG10L, SPEN, TPMT, ITGAV, TEX55, UGT1A8, HLA-A, PRKACG
Column: 262_2024_3784_MOESM9_ESM.xlsx-Germline_SNV-symbol

Paper: PMC11303650
